Paper: PMC12289768
Source: Rummagene, which extracts columns of genes from supplementary tables. Genes are given as human symbols even where the study used another organism, and not in the table's order.

Column: 428_2024_Article_3984.nxml-Table_2-Marker_2
Genes (7): MSH6, ERBB2, MSH2, CTLA4, MLH1, PTEN, PMS2

Column: 428_2024_Article_3984.nxml-Table_3-Marker_1
Genes (7): SATB2, CA9, MUC4, GATA3, SMAD4, ARID1A, TTF1

Column: 428_2024_Article_3984.nxml-Table_3-Marker_2
Genes (8): PTEN, CD274, PMS2, MSH2, MSH6, MLH1, ERBB2, CTLA4

Column: 428_2024_3984_MOESM1_ESM.docx-0-Marker
Genes (19): TP53, SF1, CA9, MLH1, SATB2, ARID1A, PTEN, CTLA4, MUC4, GATA3, CD274, CDKN2A, MSH6, FOXL2, MSH2, CD99, AR, SMAD4, PMS2

Column: 428_2024_3984_MOESM2_ESM.xlsx-DNA_NGS-DNA_panel_788_genes_or_gene_parts_2440_kbp_of_target_sequence_including_1992_kbp_of_coding_regions
Genes (57): BIRC3, AJUBA, BCL2L1, B2M, APEX1, ATRIP, BCOR, AKT2, ALOX12B, BCORL1, BCL2L11, BCR, BCL2, ALK, BCL9, ANKRD26, BIRC5, ARID2, ARID3A, ARID1B, BBC3, BCL10, ACVR2A, AKT3, BCL2L2, AKT1, AXL, BAP1, ATM, ASXL2, ARHGEF28, ARFRP1, ATMIN, ARID5B, ATR, ACSL6, ASXL1, AXIN2, BARD1, AR, ARID1A, B4GALT3, APC, ACVR1B, AIP, BCL6, ARHGAP35, ABL2, ANKRD11, ABL1, ARAF, AURKA, ACVR1, BABAM1, AXIN1, AURKB, ATRX

Column: 428_2024_3984_MOESM2_ESM.xlsx-DNA_NGS-Unnamed_1
Genes (59): CDK4, CEBPA, CSF1R, CENPA, CCNE1, CLSPN, BLM, CCND3, BRAF, CDK6, CDK12, CEP57, CACNA1D, CD74, CLTCL1, COL1A1, CD22, BTK, CDC73, BRAP, CNTRL, CASP8, CD276, CREBBP, CDKN1C, CRKL, CIITA, BRCC3, CALR, CDK8, CFTR, CDA, CDKN1B, CIC, CCND1, CRLF2, CDKN2C, CDH1, CDKN2A, CBL, CCND2, CLTC, CDKN2B, BTG2, CD70, BRCA1, BMPR1A, CDKN1A, CBFB, BRD4, CCDC6, CAMTA1, BTG1, CD79A, CD79B, BRIP1, CARD11, BRCA2, BUB1B

Column: 428_2024_3984_MOESM2_ESM.xlsx-DNA_NGS-Unnamed_2
Genes (60): DNMT3B, CUL4A, ELK1, DNAJC21, EML4, CUX1, DCLRE1C, DCUN1D1, DNAJB1, DICER1, ELF3, CXCR4, EPHB1, DDR2, EPHA3, CSF3R, CSNK1D, DOT1L, EPHA7, EPHA5, CYP17A1, DNMT3A, DHX15, CYLD, EPHB4, DHFR, EED, DNM2, EIF4A2, EGFR, DDB2, DDX41, EGFL7, DPYD, EGR3, EPCAM, EP300, CTNNB1, DIS3, DCK, CWF19L2, DMC1, CTLA4, DTX1, EIF1AX, CTNNA1, DAXX, EIF4E, E2F3, DCTD, DNMT1, CYP19A1, CTCF, EP400, DCTN1, CUL3, DDR1, DROSHA, CSNK1E, CSNK1A1

Column: 428_2024_3984_MOESM2_ESM.xlsx-DNA_NGS-Unnamed_3
Genes (61): ERBB3, FGF14, ETS1, ERCC1, EYA2, EXT1, FGF3, FANCL, ERCC3, FGF7, TENT5C, ERG, FGF4, F11R, ERRFI1, ERBB2, ERCC5, FGF5, FANCB, FGF2, ESR1, ETV5, FAS, ETV6, FANCF, EZHIP, FAT4, FBXW7, FGF1, ESR2, EPPK1, FANCA, ERCC6, FGF23, ERBB4, ERCC2, EPHX1, ERCC4, FGF8, FGF9, FANCM, EZH2, FANCG, FAT1, FGF12, EWSR1, FGF6, ABRAXAS1, ETV1, ETV4, FGF10, EPHB6, FANCC, EXT2, FGFR1, FGF19, FANCE, FANCD2, FAN1, EXO1, FANCI

Column: 428_2024_3984_MOESM2_ESM.xlsx-DNA_NGS-Unnamed_4
Genes (61): GNA13, GADD45A, FLI1, FLT4, GATA2, H3C15, H3C12, H3C6, H3C10, FGFR4, HELQ, FYN, GRB2, FOXO1, H1-2, FLT3, GNAS, FH, FGFR2, H3C13, FRS2, GPC3, H3C1, GRIN2A, H3-3B, HGF, FLCN, GATA1, FOXA1, H3C8, FOXA2, H3C7, H3C2, GATA6, H2AX, GREM1, H3C3, GPS2, GNAQ, FLT1, HDAC1, GABRA6, GRM3, GRB7, GATA3, FOXP1, GEN1, H3C11, FGFR3, GSK3B, GATA4, HDAC2, H3-3A, FUBP1, H3C14, H3C4, GLI1, FOXL2, H3-5, H2BC5, GNA11

Column: 428_2024_3984_MOESM2_ESM.xlsx-DNA_NGS-Unnamed_5
Genes (62): KCNJ5, KIF5B, HNF1A, KEAP1, KIT, JUN, CHEK1, IDH2, KDM6A, JAM2, HOXB13, HSP90AA1, HLA-C, ID3, IGF1, HRAS, ICOSLG, KDM5C, IFNGR1, JAM3, IKZF2, KAT6A, HLA-A, INPP4A, IRS2, CHD2, IRF2, H3-4, INHBA, HNRNPK, JAK3, IRS1, KDM5A, KAT5, HUS1, IKZF1, IKBKE, HLA-B, HNF1B, HMGA2, INPP5D, KEL, INHA, KDR, IDH1, HSD3B1, IRS4, IRF4, CHEK2, KLHL6, INSR, INPP4B, IL10, KMT2A, IGF1R, IGF2, CHD4, KLF4, IL7R, JAK2, JAK1, JARID2

Column: 428_2024_3984_MOESM2_ESM.xlsx-DNA_NGS-Unnamed_6
Genes (62): KMT2B, MED12, MEN1, LRP1B, LATS1, MAP2K1, MAPK8IP1, MAPK1, LRRK2, MCPH1, MDC1, MDM2, LYN, LMO1, MKNK1, MET, LIMA1, MAP3K4, MAPK3, MERTK, LRP5, MITF, LIG3, MAX, MGA, MLH3, MAP3K1, KMT2D, LRIG1, MRE11, MGAM, KMT2C, KNL1, LZTR1, MBD6, MKI67, MLH1, LAMP1, MAF, MEF2B, MECOM, MAP3K13, MAP3K14, KRAS, LTK, MSH3, LIG1, MSH2, MAP2K2, MAGED1, MAP2K4, MLLT3, MAGI2, LATS2, MALT1, MGMT, LIG4, LIFR, MCL1, MMP8, MDM4, MPL

Column: 428_2024_3984_MOESM2_ESM.xlsx-DNA_NGS-Unnamed_7
Genes (58): MYO18A, NTRK1, NUTM1, NTRK3, NACC2, NKX2-1, MSH6, MSR1, NAB2, NKX3-1, NF1, NFKBIA, P2RY8, MYCN, MYH9, NELFB, NEGR1, NCOA3, NSD1, MSH5, NAT1, NAV3, OGG1, MUS81, NCOR1, NT5E, MTAP, NOTCH2, NCOR2, MYOD1, NT5C2, NFE2L2, NUP93, NT5C3B, NTRK2, NCAM1, NRAS, MYD88, NFKBIZ, NRG1, NFE2L3, NF2, NPM1, NOTCH3, MYH11, MST1, MUTYH, MST1R, NBN, MYC, NHEJ1, NCOA4, NT5C3A, MYCL, NOTCH1, MTDH, NOTCH4, MYB

Column: 428_2024_3984_MOESM2_ESM.xlsx-DNA_NGS-Unnamed_8
Genes (60): PHOX2B, PDK1, PIK3C2B, PLCG1, PARD3, PAX8, PASK, PMS1, PAX5, PCBP1, PIK3CA, PER1, PPP6C, PPARG, PGR, PIK3CG, POT1, PIK3C2G, PDPK1, PDGFRA, PMS2, PLCG2, PPP2R2A, PIK3C3, PIM1, PDGFRB, PIK3CD, PLK2, PPARA, PMAIP1, PNRC1, PAX3, PARP2, PPARD, PDE4DIP, PAX7, PIK3CB, PAK1, POLB, PCLO, PPP2R1A, PHF6, PIK3R1, PLA2G2A, PARP3, PALB2, PRDM1, PHB1, POLQ, PIK3R3, PAK5, PCNA, PBRM1, PPM1D, PIK3R2, PARP1, PATZ1, POLE, PAK3, POLD1

Column: 428_2024_3984_MOESM2_ESM.xlsx-DNA_NGS-Unnamed_9
Genes (61): RASA1, RAD51D, RAD21, RHEB, RECQL5, PTTG2, RAD52, RFC1, REL, RFC2, RAD54L, RAD51B, PTPRK, RAD9A, RNF168, PTPRS, PTEN, PRX, RARA, QKI, PRSS8, RABEP1, RAD17, RNF213, RAD51C, PRF1, RECQL4, RICTOR, PRKAR1A, RAF1, RAD50, RFC4, RIT1, RBBP8, PRKDC, RET, PTPRO, RBM10, PTPRT, PRKCI, RAD18, PTPRC, PTCH1, RAD51, RAD51AP1, RANBP2, RAD23B, RECQL, RAC1, PTPRB, PTPN11, RAD54B, PTPRD, PREX2, RNF146, RELN, RB1, RAB35, RAD1, RHBDF2, RHOA

Column: 428_2024_3984_MOESM2_ESM.xlsx-DNA_NGS-Unnamed_10
Genes (62): SH2B3, RRM1, SMG1, SMC1A, SHQ1, RNF8, SAMHD1, SMAD4, SDHAF2, SLX4, SMARCA2, RPTOR, SDHC, SNAI1, SP140, RPA1, SMARCC2, RPS6KB1, SOX9, SMAD2, RPL22, SH2D1A, SMARCE1, SNCAIP, SHPRH, SETD2, RPS6KB2, SETD1B, SPEN, SETBP1, SOX2, SMARCB1, SF3B1, SMAD3, SOX10, RPS6KA4, SETX, SGK1, SIN3A, SDHD, ROS1, RUNX1, SND1, SMARCA4, RYBP, SDHB, SNAI2, SNAI3, SMC3, SOCS1, RPL5, SOX17, SMARCC1, RTEL1, SLIT2, SMO, SDHA, SETD1A, SLC29A1, RNF43, SMARCD1, RUNX1T1

Column: 428_2024_3984_MOESM2_ESM.xlsx-DNA_NGS-Unnamed_11
Genes (59): TLR4, TGFBR1, TP63, TAF1, SUZ12, TELO2, TP53BP1, TNFRSF14, TSC1, TCL1A, STAT4, SPOP, WHR1, TPM3, TCF7L2, TSHZ3, STAT5B, TCF3, TFE3, STAG1, TEK, TSHZ2, TOP2A, TRAF2, STAG2, TET2, TP53, TWIST1, TERT, STK11, TMEM127, SRSF2, TLR2, SYK, TET1, SRC, TJP1, TNFAIP3, STAT3, TFRC, SPRED1, TRAF7, TERF2, SUFU, STK40, TSHR, TBL1XR1, TWIST2, TBX3, TRRAP, SPTA1, STAT5A, TGFBR2, TIPARP, TOP1, TET3, TOPBP1, TMPRSS2, TSC2

Column: 428_2024_3984_MOESM2_ESM.xlsx-DNA_NGS-Unnamed_12
Genes (43): USP9X, ZEB2, ZFHX3, VAV1, ZRSR2, UBE2A, VEGFA, ZNF703, VTCN1, U2AF1, YAP1, ZNF217, UBE4B, UBE2B, USP6, ZEB1, UBE2V2, ZNF365, XIAP, VHL, XRCC3, WRN, UGT1A1, XRCC1, ZNF350, UIMC1, XRCC4, WIF1, UBE2I, ZBTB7A, CCN6, XRCC5, VEZF1, ZNF521, TYRO3, XRCC2, XPO1, WT1, XPC, ZBTB2, XRCC6, XPA, YES1

Column: 428_2024_3984_MOESM2_ESM.xlsx-RNA_NGS-RNA_NGS_panel_247_genes_675_kbp_of_the_target_DNA_sequence
Genes (55): CTNNB1, CDK6, BIRC3, AKT3, BCR, BRCA1, ACVR2A, BCOR, DUSP22, CDK2, CAMTA1, CCND1, ARHGAP6, CDK7, CBFB, EGFR, CDK19, BRCA2, EIF4A1, AKT1, DYRK2, DEK, ALK, COL2A1, AAK1, CLK2, AR, ARID1B, CIITA, CACNA1A, ATRX, CAMKK2, CCND3, CNOT2, BRD4, ARHGAP26, CDK4, BRAF, BCL6, AKT2, ABL1, DNAJB1, CSF1R, CADM2, AXL, CSF1, CCNB3, CIC, CREBBP, BCL2, EGF, BRD3, CRADD, CD274, CRTC1

Column: 428_2024_3984_MOESM2_ESM.xlsx-RNA_NGS-Unnamed_1
Genes (55): HPRT1, KMT2A, IDH2, ETV5, KIF5B, INSR, KDM6A, FGFR2, ERBB4, HNF1B, IDH1, ETV1, FOXO1, GUCY2D, FGFR4, HMGA2, JAK3, FLT1, KHDRBS2, FOSB, JAK2, KDR, ESR1, KIFC1, FGFR3, KIT, ESRRA, LDLR, GLI1, ETS1, EML4, ERBB2, HNF1A, GRB7, FGFR1, JAZF1, IGF1R, ERG, FUS, EWSR1, FGF1, FGR, FLI1, EPC1, HIC2, FLT3, KRAS, ELK3, HRAS, CHIC2, ETV4, FOS, FOXO4, L3MBTL4, ETV6

Column: 428_2024_3984_MOESM2_ESM.xlsx-RNA_NGS-Unnamed_2
Genes (55): MAST1, MLLT10, LIMK1, MYB, MDM4, MLF1, MAST2, PAX2, NUTM2B, MSH2, MDC1, MDM2, NUMBL, NTRK1, MRTFB, MALT1, MET, P2RY8, NELL1, NRAS, MYC, MPRIP, NTRK2, PAX3, MAP2K3, MN1, NFE2L2, MUSK, NTRK3, MARK1, NR4A3, MBTD1, NOTCH3, NCOA3, MYBL1, NCOA2, MEAF6, NFKB2, NOTCH1, OGA, MAP2K5, MYOD1, NCOA1, NUAK1, NUTM1, MOK, NRG1, MLLT3, NFIB, NOTCH2, NFATC2, MAML2, MAP2K1, LMTK2, MSMB

Column: 428_2024_3984_MOESM2_ESM.xlsx-RNA_NGS-Unnamed_3
Genes (55): PRKACA, SSX1, PIP4K2C, PDGFD, RSPO3, RAF1, PLK2, PPP1R10, RPS6KB1, PKN2, ROS1, STIL, PLAG1, PDGFRB, SS18, PKN1, PRKD3, RAD51B, PRKCB, RELA, PKN3, RPTOR, RSPO2, SSX2, PDCD1LG2, PDGFRA, PHF1, RPS6KA6, PRKD2, PDE5A, PAX8, STK10, PIP5K1B, SCYL2, RICTOR, PRDM16, PAX7, PIK3CA, PRDM10, PTGER4, PRKCA, PDGFB, PPARG, PRKACB, POLR2A, PDE4D, RET, PRKCD, PHKB, SS18L1, SMARCB1, PIP5K1C, STAT6, PRKD1, SMARCA4

Column: 428_2024_3984_MOESM2_ESM.xlsx-RNA_NGS-Unnamed_4
Genes (27): YAP1, STK11, USP6, TMPRSS2, ZNF292, VCP, TAF15, YWHAE, TFE3, WWTR1, TP63, TRIO, THADA, TP53, VGLL2, TERT, ZC3H7B, UHMK1, XPC, WIPF2, TEAD4, TFG, TFEB, TCF3, TTK, TCF12, TET1

Column: 428_2024_3984_MOESM3_ESM.xlsx-all_detected_pathogenic_m-Unnamed_5
Genes (21): ABRAXAS1, CREBBP, FOXL2, SLX4, LAMP1, KDR, IDH1, DICER1, LIG3, RECQL4, BLM, ALOX12B, MSH3, TERT, STAG2, PASK, AMER1, MSH5, CDKN1C, LIG4, MSH6
